Paper: PMC3288342
Source: Rummagene, which extracts columns of genes from supplementary tables. Genes are given as human symbols even where the study used another organism, and not in the table's order.

Column: cddis201210a.nxml--Unnamed_0; cddis201210a.pdf-1-Unnamed_0
Caption: were increased upon TNFα treatment and their increased levels were abrogated significantly with CK2-Is (**Table 1a**)  (a) A172 fold change over control; (b) T98G fold change over control(a)TNFRSF9TNFSF10BIRC3CD40TNFRSF11BRIPK2BCL2L11BIKXIAPBNIP3NOD1CARD8TNFRSF1ACD70TRADDTRAF2TRAF3BCL2BCLAF1BCL2L1BCL2L10PYCARDAPAF1GADD45ACIDEATNFRSF10ACASP10CASP14CASP5BIRC6CRADDCARD6BAG4DAPK1TP53(b)BCL2A1CFLARNOL3TRAF4
Genes (39): XIAP CASP5 TRAF4 BIRC6 BNIP3 PYCARD TP53 DAPK1 BIK TNFSF10 TNFRSF10A TNFRSF1A BAG4 BCL2L1 CASP14 CIDEA CD70 CARD8 CRADD RIPK2 TNFRSF9 BCL2A1 BCL2 TRAF2 BIRC3 NOD1 CASP10 APAF1 BCL2L11 GADD45A CD40 TRADD CARD6 BCL2L10 TRAF3 TNFRSF11B CFLAR BCLAF1 NOL3
